Paper: PMC8516870
Source: Rummagene, which extracts columns of genes from supplementary tables. Genes are given as human symbols even where the study used another organism, and not in the table's order.

Column: 41598_2021_99724_MOESM3_ESM.xlsx-Sheet1-Unnamed_0
Caption: standard error estimates of immunoproteasome subunit encoding gene expression was filed in Supplementary Data **S2**  Supplementary Information 3
Genes (11): PSMB11, PSMB5, PSMB2, PSMB6, PSMB10, PSMB4, PSMB7, PSMB3, PSMB9, PSMB1, PSMB8
